Paper: PMC5587570
Source: Rummagene, which extracts columns of genes from supplementary tables. Genes are given as human symbols even where the study used another organism, and not in the table's order.

Column: 41598_2017_Article_9733.nxml--Gene
Caption: used as an internal standard. The primers used in this study were in Table **1**  Primers used in Real-time PCRAT1AT2ABCA1SREBP1SREBP2HMGCRLDLRPodocinIL-6TNFαGAPDH
Genes (8): SREBF1, AGTR2, SREBF2, IL6, GAPDH, ABCA1, LDLR, HMGCR
